Paper: PMC3989256
Source: Rummagene, which extracts columns of genes from supplementary tables. Genes are given as human symbols even where the study used another organism, and not in the table's order.

Column: pone.0094911.pdf-2-Candidate
Genes (10): HTR2C S100G RS1 AGTR2 ZDHHC9 ACSL4 TRPC5 ATP1B4 STS ACE2
